Source: Rummagene, which extracts columns of genes from supplementary tables. Genes are given as human symbols even where the study used another organism, and not in the table's order.

Genes (6): GAPDH, IL6, MMP13, MMP3, MMP8, NOS2
Column: ijms-25-09594.nxml-Table_5-Gene_Name; ijms-25-09594.nxml-Table_7-Antibody

Genes (6): GAPDH, IL6, MMP13, MMP3, NOS2, PTGS2
Column: ijms-25-09594.nxml-Table_6-Gene_Name

Paper: PMC11395165
